Source: Rummagene, which extracts columns of genes from supplementary tables. Genes are given as human symbols even where the study used another organism, and not in the table's order.

Genes (7): LIPA TCF21 LDLR CNNM2 CXCL12 LPA ABO
Column: pone.0086332.pdf-1-Unnamed_2

Paper: PMC3903528
